Paper: PMC5912177
Source: Rummagene, which extracts columns of genes from supplementary tables. Genes are given as human symbols even where the study used another organism, and not in the table's order.

Column: v1.xml-Table_9-iSPCA; v1.xml-Table_9-iSPCAM; v1.xml-Table_9-iSPCAS
Genes (17): CEL CELA3A CPB1 REG1A CTRC CELA2A PRSS1 PLA2G1B PNLIP PNLIPRP2 AMY2B CELA2B CTRB2 CPA1 CLPS CPA2 PRSS2
